Paper: PMC10352135 (part 3 of 3)
Source: Rummagene, which extracts columns of genes from supplementary tables. Genes are given as human symbols even where the study used another organism, and not in the table's order.

Column: 41594_2023_1016_MOESM4_ESM.xlsx-Sheet_1_-_line116PosDistalGenes-Alus_Acetylation_negative
Genes (490): DMRT1, CLEC17A, TBC1D3H, SUCLG2, ACSS3, DAB2IP, MCM3AP, ZNF808, SLC35G3, SHISA8, SLC6A16, A2ML1, TOX, CCT3, NAA60, GPHRB, LGR4, MAK, SUN3, C21orf140, ZIK1, EPN1, SLC7A5, ZNF571, OR10H2, PDGFB, RTN4RL1, DNAAF3, TMEM242, BFSP1, ZNF454, ZNF575, POLA2, SPIN1, HCN1, ECHDC2, SLC25A48, CD70, ZNF791, NLRP9, RIMKLA, LRP3, DBX1, TMEM185A, ZNF17, TCEA3, TPTE2, PSMD8, ZNF763, KISS1R, MCIDAS, CACNA1A, NBPF26, GPRC5D, MROH8, DNAH7, GOLGA6C, COXFA4L3, MAGIX, LOX, ESYT3, HOXD1, ZCCHC17, NAA40, SLC29A3, PNPLA7, NBPF11, TENM2, RNPS1, DPH7, SF3B1, AMN1, U2AF1, SLC16A2, L3MBTL4, TTLL12, EML2, CLHC1, ZNF436, NFIA, APBB2, FAM227A, ZSWIM5, SMARCAD1, ZNF268, MAP7D1, HHAT, PIN4, FARS2, PCYT1A, EYA2, NPW, CD200, GIPC1, TAF5L, FRY, GOLGA8B, ZNF891, ST8SIA5, TRIM8, SNRPN, ZNF548, DNAJC6, AGAP1, CAMK1D, ZNF490, NLRP5, PSG7, TET2, KRTAP21-3, RAB11FIP5, NBPF12, ZNF235, ADGRE5, ZNF557, CALCB, SMG1, ZNF263, TIMM17B, TRIM7, ALPK3, CTF1, ZNF799, ZNF726, CIZ1, CHIT1, TRAPPC3, ITGB3BP, TRPC7, PCNX1, SPATA13, CPT1C, TNRC6B, SEZ6L, DACT3, ADK, GAL3ST1, ZNF442, SGPP2, WDR88, CDKN2B, DENND1A, PRPH, GOLT1A, SELENOT, DENND2C, NIPA1, MRTFA, FKBP9, GFI1, RNF157, ZNF761, FANCD2, OR10H1, C2CD4A, CIB2, PLAC9, FUCA1, SCML4, MCF2L2, BBX, DYNLT2B, PTPRT, TRIM58, FBXO47, MTREX, BCL9, NUDT10, DMC1, TOGARAM2, CHODL, ECI1, PHACTR1, AHCTF1, MLXIPL, ARHGAP29, EFCAB7, GTF2E2, ZNF98, ZNF701, RFX2, SKOR1, ZGLP1, PAX5, HS3ST5, NPRL2, XG, SHROOM2, ZNF181, ZNF443, ATCAY, CCDC60, MLXIP, FYB1, ATF7, PDSS2, TTLL8, SOX17, NRXN3, CLINT1, ZYG11A, SSTR1, ASRGL1, UST, WNK3, PIGC, ZNF845, HSPA12A, ZNF540, KANK3, SPACA5B, THSD4, ENOSF1, ZNF99, ATP2C2, CPLX2, TTC3, ANKRD18A, DMRT3, PRORP, GPA33, NXNL1, RAET1L, ADAM10, APTX, CHCT1, ZNF878, NUDT4B, CHFR, DNM3, ZNF416, DRC9, SCGB2B2, RPL10, ERICH6, NBPF8, SLC35H1, SHANK2, MAL, SLC16A13, PSG11, ANKRD31, ASGR1, SLC16A11, MEIOC, PSIP1, ZNF678, KLHL1, RGSL1, PSMG2, F8, DMD, ZNF776, NECAP1, SH3KBP1, S100A9, MMD2, STK3, ZNF728, MSH2, RBFOX1, AMPD1, ALOX15, LOC102724652, SHISA3, ZC3H11A, GABRG3, DNAH2, AHSP, SLIT2, PLPP7, ZNF551, SRFBP1, CLEC18C, NDUFB7, ADRB2, SUMF2, ZNF491, PERM1, KCNIP1, RPN2, PSG8, CCDC27, CDKL3, CALCA, TAF4B, CLEC18B, DOCK3, LYZL1, MYO9B, DCBLD2, GPR50, GRID2, L2HGDH, ADGRE1, ETV2, SRCAP, GOLGA6D, CAPN12, PIGK, KIAA2012, ITGAM, SRXN1, FDX2, DNAAF9, GINM1, NR6A1, CIITA, GGT6, RAD51B, SYCP2L, SLC39A10, HTR1A, KCNE4, SLC43A1, LY6K, ZNF10, NHEJ1, YEATS2, DYM, CNN2, ZNF25, CSMD3, ZER1, TJP3, ZNF266, KRT84, MRPL41, ZNF717, FAM153A, ELAPOR2, XYLB, ZIC4, MME, ATP8A1, CRYAA, COX6B1, CYP4F8, GPR75-ASB3, HCN2, PROS1, ACSBG1, ZBTB7C, PPA1, CBS, DNM1, ZNF527, WRAP73, NRIP1, ZNF124, FAM32A, TYK2, GMFG, EVI5, ZNF605, URB2, GPBP1, PPIE, ZNF174, SLFN12L, FAM174B, PRAMEF14, PRKG1, PRTG, DEFA3, SACK1F, PAFAH1B1, NCBP3, FNIP1, CDKN2A, ZNF317, SPIN4, SVEP1, PQBP1, ANKRD24, TFE3, SPTBN4, PRAMEF10, ASB3, TBCA, NETO1, PHACTR3, MYOF, TSACC, MARCHF2, MEOX1, KLK4, OLFML2A, ZNF607, LMTK3, ZNF536, RBMS1, CA5A, CLOCK, SHISA7, SYNM, ZNF569, PDPK1, PDE4D, ZIC1, SYDE1, TMEM165, RICTOR, TP73, SIX2, FPR2, ZMYND10, GATA4, PLOD1, ZNF480, OSGEP, OPHN1, ELAVL4, ZNF83, TEKT3, ZNF320, NHERF2, STOX2, ZNF835, MKI67, TFDP2, PRICKLE2, FOXD1, APLP2, FNBP1L, RNF168, SATB2, TMEM40, CATSPERG, SMC1A, ZFAND2B, GADD45B, ZNF875, SCOC, RNF19A, PRDM4, OTP, ZNF577, MLLT3, ZNF180, DPF3, TNNI3, CLASP1, TRPM3, SORT1, ATP2B4, C4orf50, IFT52, MID1, ZNF250, CDK14, BTBD2, ZNF729, ZNF570, HERC5, LOC102724594, DNAI3, ZNF556, TMEM14B, VPS13C, BICDL2, GRAMD1C, UNC45B, LRMDA, BSG, KCMF1, HAS2, ERLEC1, SERP1, RAPGEF6, FPR1, CTNNA1, SCCPDH, EHD2, NDFIP1, AGBL4, SRRM1, RUNX1, PPP1R1C, SFMBT2, BRSK2, ERC2, NBPF9, ZSCAN32, ACADSB, CLASP2, ZNF578, ZNF81, USP32, ZNF709

Column: 41594_2023_1016_MOESM5_ESM.xlsx-Fig_4_d-Unnamed_1
Genes (6): GATAD1, ODF2L, ZC3H15, GOPC, PEX1, NUS1

Column: 41594_2023_1016_MOESM5_ESM.xlsx-Fig_4_d-Unnamed_9
Genes (5): GATAD1, PEX1, ZC3H15, GOPC, NUS1

Column: 41594_2023_1016_MOESM5_ESM.xlsx-Fig_4j-Unnamed_1
Genes (13): GOPC, SMARCA5, PEX1, GATAD1, MOXD1, ENPP1, USP38, GAB1, ODF2L, STX7, COMMD10, NUS1, ZC3H15

Column: 41594_2023_1016_MOESM5_ESM.xlsx-Fig_4j-Unnamed_9
Genes (12): GAB1, USP38, GATAD1, STX7, COMMD10, SMARCA5, ZC3H15, GOPC, PEX1, NUS1, ENPP1, MOXD1
